Paper: PMC7058941
Source: Rummagene, which extracts columns of genes from supplementary tables. Genes are given as human symbols even where the study used another organism, and not in the table's order.

Column: rsbl20190743supp1.docx-2-IND
Caption: Raw data and confidence intervals
Genes (8): F5, F3, F7, F10, F8, F2, ATP5PF, F9
